Paper: PMC7188843
Gene lists read by software from the paper's tables and supplementary files (Rummagene). Names were converted to human gene symbols, whatever the organism studied; row order is not kept.

Column: 41467_2020_15587_MOESM2_ESM.xlsx-S2_Tissue_specificity-Unnamed_3
Caption: Supplementary Data 1
Genes (103): ABLIM3, ACADS, ACAT2, ACSF3, ACTR3C, ACY3, ADAMTS14, AKAP10, BLK, BRF1, BTBD6, CACNA1S, CCDC163, CENPM, CFAP251, CLDN4, COL26A1, CPLANE2, CRY2, CUL3, DCBLD1, DNAAF3, ECH1, EFNA3, EIF4EBP2, EVI5L, EXOC3L4, FADS2, FHIP1A, FKBP11, FTSJ3, GAL3ST4, GNB1, GNMT, GPR146, HAAO, HAGHL, HHIPL1, HIC1, HNRNPA1L2, HOXD4, LIN28A, LRRC27, LRRC56, LYSMD2, MACROD1, MBLAC1, MCM5, MCRIP1, MDGA1, METTL27, MROH6, MRPL36, MZB1, NARF, NAXD, NBR1, OBI1, PACSIN2, PDF, PEAR1, PHETA1, PIDD1, PIF1, PROB1, PRXL2C, PSMC5, PYROXD2, QPCT, REX1BD, RGMA, RGS12, RHPN1, RINL, RNF168, RNF223, RNH1, ROPN1B, RPL8, S100A13, SHF, SIPA1, SIPA1L1, SLC29A2, SLC30A2, SLC33A2, SMCO1, SORT1, SP140L, SPATA6L, STK32C, SYCP2L, SYPL2, TGOLN2, TMEM18, TMEM200B, TMEM270, TPPP3, TRPM2, TTLL4, VSX2, ZFAND2A, ZNF273

Column: 41467_2020_15587_MOESM3_ESM.xlsx-S3_Associated_PIDSs-Unnamed_2
Caption: Supplementary Data 2
Genes (250): ABCB9, ABCG4, ABO, ADAMTS7, ADCY3, ADCY4, ADH4, AFF3, AKR1C1, AKR1C2, AMZ1, ANGPTL4, ANKRD9, ANTKMT, AP5B1, APEH, APOB, APOBR, ARL6IP4, ARPC2, ATG9B, ATP2A1, ATP5MC1, ATXN2L, B3GNT7, B3GNT8, BARHL2, BCL7B, BRAP, BST2, C10orf90, C1QTNF4, C2CD2L, C3orf62, CAD, CCDC50, CCDC57, CCDC78, CCL2, CCNF, CCNL1, CCR10, CD2AP, CDC16, CDK2AP1, CERT1, CIAO3, CLK2, CMPK1, CNFN, CNIH4, CNOT9, CNTNAP1, COPRS, CPNE1, CREBBP, CREM, CRHR1, CTDSP2, CXCR5, CYP27A1, CYP2D7, DEFB136, DLD, DMAC2, DOC2A, DRG2, ERBB3, ERBB4, ESR1, FAAP20, FADS1, FADS2, FADS3, FBXL16, FOXH1, FRK, FUT2, FZD2, GATAD2A, GATD3, GDF5, GFI1, GIP, GMEB2, GNA12, GPR31, GPX1, GRINA, GSDMB, HAGHL, HAUS3, HAUS4, HELZ2, HEY2, HHEX, HINFP, HOXC5, HOXC9, HSD11B2, HSD17B1, HSD3B7, IKZF3, IL17REL, IL23A, IL27, INAVA, INPP5E, IRGM, ITIH4, IZUMO1, KCNIP2, KCNJ12, KCTD15, KLC1, KY, LAMC1, LDLRAP1, LEMD2, LIME1, LIMS1, LRRC37B, LRRK1, LTBP3, MACO1, MAD1L1, MADD, MAFF, MAMSTR, MAP2K7, MAPK9, MAPT, MAST2, MAX, MEPCE, METRN, MICAL1, MMEL1, MROH1, MS4A6A, MST1R, MTRFR, MVB12A, MYO15A, MYRF, NDFIP1, NDUFAF1, NDUFS3, NEK9, NKX2-3, NMB, NMUR1, NPIPB7, NRBF2, NT5C2, NT5DC2, NUCLEOLIN, NUPR1, ORMDL3, OVOL1, P4HA2, PCBP4, PIM3, PITPNM2, PLEC, PLEKHH3, PNMT, PPIF, PPP1R1B, PPP3R1, PRXL2B, PSMC3, PSMG2, PTCH1, PXDN, QSOX2, RAB26, RAMP2, RASGRP1, RBM12, RBM5, RBM6, RD3, REL, RNASET2, RPS6KA2, RPUSD1, SBK1, SDCCAG8, SEC16A, SEMA3F, SETD9, SH2B1, SIPA1, SKOR1, SLC10A4, SLC12A4, SLC12A5, SLC16A3, SLC22A5, SLC2A4RG, SLC33A2, SLC38A3, SLC9A1, SMIM24, SMIM3, SNF8, SNRPC, SNRPE, SNX19, SOX7, SPAG4, SRR, ST3GAL4, SUFU, SULT1A1, TAB1, TAGAP, TASOR, TBKBP1, THUMPD1, TNFRSF6B, TOMM20, TPPP3, TRAF1, TRIM8, TSC22D4, TTLL4, TUBG2, UBA7, UBE2Z, UBN1, UTP6, UTS2B, WDR6, WDR73, WDR97, WFS1, ZAR1, ZC2HC1C, ZFTRAF1, ZGLP1, ZGPAT, ZNF205, ZNF568, ZNF575, ZNF678, ZNF844, ZPBP2, ZSCAN10
